Source: Rummagene, which extracts columns of genes from supplementary tables. Genes are given as human symbols even where the study used another organism, and not in the table's order.

Genes (65): EIF3C, RECQL, PSAP, GLRX, PTK7, PARP4, ITGA11, LGMN, FNDC3B, CTSD, SORBS2, P4HA1, AKR1C1, TIMP3, FARSB, GSTO1, MICOS13, NACA, MTDH, CEMIP, IGFBP4, MYL1, TIMP1, HSP90AA1, NPM1, LGALS3, ASAH1, COL5A2, HMGN2, H3-3A, KRT18, NCEH1, COL5A1, PDIA6, HP1BP3, PYGB, PDIA4, HNRNPU, HSPA5, FHL3, GGT5, SUSD2, MRPL12, CDV3, SERPINH1, NID2, ANPEP, TXNDC5, PFKP, HSP90AB1, HNRNPC, ACTB, GAS6, MCAM, CALU, PSMA3, SSR4, COX6A1, RPS10, SNX6, GANAB, EFEMP1, CDH13, CPNE3, GMFB
Column: DataSheet3.xlsx-Supplement_3C-65_elements_included_exclusively_in_MSCs
Caption: Click here for additional data file

Genes (228): RPL23A, PGK1, AHNAK2, RPL7, CTNNA1, CSPG4, RPL15, COX5A, VIM, TOR1AIP1, MYH9, ESD, GLB1, PPIA, GRHPR, CORO1C, DPYSL2, DBN1, PLOD2, ALDH9A1, EIF6, RAB2A, CD59, SEC23A, DYNC1I2, TLN1, S100A4, FKBP1A, IMMT, SLC25A3, SUB1, LIMS1, PML, SCFD1, HMGB1, ATP1A1, SDF2, TPI1, HINT1, MYLK, TMED10, ACADVL, ACLY, DDAH2, COL12A1, PRKCSH, CAND1, FIS1, SSR1, CTNNB1, PSME2, MT2A, SRPRB, SPTAN1, SH3GL1, LOX, AKR1B1, FKBP10, LRPPRC, G3BP1, LMNB1, PYCR1, FASN, PGAM1, ACTR2, ESYT1, ATP2A2, RPS2, LUM, PRDX2, ANXA7, SOD2, GPI, ITGB1, MAP4, SLC25A5, CALM3, P3H3, SERPINE2, CRABP2, ITGA5, MYO1D, CBR1, CAPZA2, CFL1, AIMP1, PDLIM1, TPT1, RPL14, ATL3, HEBP1, NAGA, RPL31, CCT5, PRCP, RPS25, RPS20, TKT, PPP1R12A, ARL6IP5, ALDH18A1, LPP, ACTN4, PLOD1, ACO1, MSN, CANX, MAP1A, MTPN, SPTBN1, STAT1, PRKDC, RPL10A, MAPK1, CD151, MACROH2A1, DAB2, RBMX, SRRM2, FHL1, TUBA1B, UGGT1, ACTR3, RPL34, KTN1, AK2, TPM1, OAT, LAP3, EIF5A, CAPN2, TUBB8, YBX1, RPS11, CAMK2D, YWHAB, PARK7, TPM2, HSPG2, MDH1, RRBP1, ALYREF, RPL7A, RAB5C, VDAC2, DBI, LRRC59, EIF4G1, S100A13, ELAVL1, GLS, RPL30, DDX39B, SH3BGRL, OTUB1, CD44, LTBP2, COL1A2, RPN1, UTRN, GAA, EZR, ALCAM, GAPDH, HSPB6, IDH1, DYNC1H1, FLNA, RPS3A, KPNB1, LMO7, GLG1, ATP5PO, RPS29, HNRNPR, PDLIM7, DPP7, MME, RPS5, SERBP1, RPL24, BASP1, PRDX5, MYOF, STT3A, HYOU1, HEXB, ATIC, RTN4, PSMD5, UBA1, FLNB, ACO2, HNRNPA2B1, GDI2, BCAP31, APRT, SEPTIN7, RTCB, SEPTIN2, RPS18, RPS27, RAB14, ARHGDIA, MTCH2, PTGR1, DECR1, SARS1, H1-5, DDX1, GNS, HNRNPH3, VASN, CLIC1, DCTN2, VPS35, AHNAK, APMAP, RPS19, TXN, ARF1, UBE2L3, GSTK1, HNRNPAB, ADH1B, PGLS, GNAI2, CAPN1
Column: DataSheet3.xlsx-Supplement_3C-228_elements_included_exclusively_in_Fibroblasts
Caption: Click here for additional data file

Genes (65): ATP2B4, ASS1, H4C1, ADH5, TFRC, PGM1, COPS4, NME2, HSP90B1, PDIA3, GBE1, POSTN, SSB, P4HA2, S100A11, CDH2, SEC61A1, ANXA5, P4HB, SQOR, FBLN2, SLC1A5, H3C1, UGP2, THBS1, RNH1, FKBP5, PRELP, MVP, COL1A1, DCN, PRSS23, NNMT, CTSB, FLNC, H1-2, FBLN1, AKR1A1, ANXA11, COL6A3, TNC, H2BC13, GSTP1, PEBP1, H6PD, SAMHD1, PPA1, ANXA4, PEA15, EFEMP2, COL8A1, ANXA6, PSME1, CKAP4, ENG, CALR, MYO1B, PLEC, GSN, HTRA1, RPS16, TWF2, ANXA1, SLC3A2, NANS
Column: DataSheet3.xlsx-Supplement_3C-65_common_elements_in_MSCs_and_Fibroblasts; DataSheet3.xlsx-Supplement_3D-Unnamed_1; DataSheet3.xlsx-Supplement_3D-Unnamed_7
Caption: Click here for additional data file

Genes (293): MAP1A, CAPZA2, LRPPRC, ANXA11, DDAH2, HMGB1, FHL1, CSPG4, FKBP5, CAPN1, PRDX2, NAGA, RPS20, PGM1, COPS4, UGP2, PLOD2, TPI1, CAMK2D, PPIA, HSPG2, ARL6IP5, MYO1B, ACADVL, ASS1, TPM2, ATP2B4, FLNB, MACROH2A1, COL8A1, SLC3A2, UTRN, CALR, DDX39B, VPS35, EIF4G1, SSB, FIS1, VIM, HSP90B1, ALYREF, H1-2, H2BC13, PGK1, ATP1A1, H3C1, GLG1, POSTN, ESD, PGAM1, LAP3, HINT1, SEC23A, FASN, CD44, VASN, CORO1C, RRBP1, SERPINE2, SDF2, MME, PRSS23, HTRA1, CTSB, SLC1A5, LTBP2, RAB14, ACTR3, MAPK1, IDH1, SSR1, RPL14, PPA1, APMAP, SQOR, P4HA2, ANXA6, THBS1, FKBP1A, ATP5PO, LIMS1, UBA1, MYOF, RPS19, DECR1, GLS, EFEMP2, DYNC1H1, RPS18, OAT, SRRM2, FBLN2, ALDH18A1, RPN1, PGLS, MYO1D, ACO2, ATP2A2, H4C1, ACO1, PARK7, RPL7, GAA, G3BP1, RPS3A, RPL24, CDH2, HNRNPAB, PYCR1, LUM, PPP1R12A, MSN, FBLN1, SH3BGRL, VDAC2, PDLIM7, AHNAK2, S100A13, AK2, RPL7A, ESYT1, RPL31, NANS, H1-5, RPL10A, TUBB8, MT2A, CCT5, GPI, SERBP1, ELAVL1, CTNNA1, IMMT, FLNC, PSMD5, S100A11, LPP, NME2, GSN, GNAI2, EZR, SUB1, DCN, PRKDC, TPM1, SLC25A3, SEPTIN7, TNC, PDIA3, SH3GL1, COX5A, MAP4, COL6A3, MTCH2, PEA15, CTNNB1, PSME2, PSME1, RPS16, TWF2, BASP1, DYNC1I2, SOD2, P4HB, ADH1B, RTCB, ITGB1, DPYSL2, DCTN2, APRT, ENG, RPS27, AIMP1, CD59, PRDX5, CKAP4, ATL3, HEBP1, TUBA1B, SPTAN1, ANXA4, PML, LRRC59, PRKCSH, MYLK, UGGT1, RBMX, ANXA1, CAND1, RPL30, HSPB6, HNRNPR, GNS, ARHGDIA, TKT, CAPN2, KPNB1, GDI2, DBN1, PRELP, ACTR2, CLIC1, SEPTIN2, HYOU1, TOR1AIP1, SCFD1, EIF6, SLC25A5, GSTP1, FLNA, COL1A2, UBE2L3, MTPN, HNRNPH3, LOX, RPS5, ALCAM, BCAP31, GLB1, NNMT, PDLIM1, KTN1, COL12A1, AKR1A1, ATIC, DAB2, YWHAB, TXN, LMO7, SRPRB, AKR1B1, H6PD, ALDH9A1, MVP, GRHPR, RPS29, GAPDH, HNRNPA2B1, CANX, S100A4, MYH9, CALM3, PRCP, COL1A1, RAB5C, DDX1, RAB2A, RPS25, GSTK1, YBX1, HEXB, RTN4, CRABP2, RPS2, STT3A, RPL15, RNH1, ARF1, FKBP10, DBI, LMNB1, TPT1, ITGA5, EIF5A, SEC61A1, PTGR1, ACTN4, AHNAK, CD151, MDH1, ANXA7, PLEC, SPTBN1, RPL23A, P3H3, PEBP1, ADH5, PLOD1, RPS11, TMED10, SARS1, OTUB1, STAT1, TLN1, SAMHD1, CFL1, DPP7, TFRC, CBR1, RPL34, GBE1, ANXA5, ACLY
Column: DataSheet3.xlsx-Supplement_3C-Input; DataSheet3.xlsx-Supplement_3F-Unnamed_0
Caption: Click here for additional data file

Genes (130): THBS1, PTK7, SNX6, ACTB, MICOS13, ENG, TNC, AKR1A1, DCN, PDIA4, NID2, MCAM, CDV3, KRT18, HSPA5, HMGN2, ANPEP, SORBS2, PLEC, FLNC, RECQL, EFEMP2, H4C1, SSB, GMFB, FNDC3B, COPS4, ANXA4, ANXA1, CTSB, PEA15, GLRX, MTDH, H2BC13, LGMN, ANXA5, ANXA11, CDH2, UGP2, NACA, CKAP4, GBE1, LGALS3, MYL1, GSTP1, COL6A3, EFEMP1, H1-2, PRELP, HP1BP3, HSP90B1, P4HB, SLC1A5, RPS10, CDH13, SQOR, NPM1, NME2, COL1A1, TXNDC5, NCEH1, ATP2B4, CPNE3, TWF2, PGM1, GSN, FHL3, H3-3A, MVP, SEC61A1, FARSB, MYO1B, ADH5, PDIA6, POSTN, GAS6, GANAB, COL5A1, ASAH1, TIMP1, SUSD2, GSTO1, CALU, PSAP, H3C1, HTRA1, P4HA2, SAMHD1, FKBP5, S100A11, COX6A1, COL8A1, HSP90AA1, HNRNPU, CTSD, PDIA3, PARP4, AKR1C1, HNRNPC, CEMIP, FBLN1, SERPINH1, TFRC, SLC3A2, CALR, H6PD, PSMA3, NANS, NNMT, GGT5, FBLN2, COL5A2, RNH1, PEBP1, IGFBP4, PRSS23, HSP90AB1, ANXA6, PYGB, SSR4, ASS1, TIMP3, PSME1, P4HA1, PFKP, EIF3C, ITGA11, RPS16, MRPL12, PPA1
Column: DataSheet3.xlsx-Supplement_3C-Input_1; DataSheet3.xlsx-Supplement_3F-Unnamed_14
Caption: Click here for additional data file

Genes (941): SHCBP1, GALK1, GLYCTK, KCTD11, CABLES1, NFATC2IP, EIF4B, KLF9, LRFN4, CSF1, NYNRIN, PLAC8, CDK17, LRP8, FAM180B, NF1, USP34, TRAPPC8, AK5, ASXL2, ABCC4, PLAU, SACS, COL8A2, DSEL, RALY, FBXO33, OSBPL5, RBM26, RPL7, DMAC1, BRCA2, PIK3R3, SPHK2, MASP1, RPS2, UQCRHL, ATM, ARHGAP29, CLK3, PRCC, RAD54L, ANKRD10, PGK1, ZNF611, FAM111A, ZNF449, FBF1, RPS3, PNPLA4, GALNT15, RNF152, CTSD, TRPA1, ANAPC16, FANK1, EMP1, CASP4, HELLS, LONRF2, BUD31, TIMELESS, DYM, CD99, SLC25A6, ARLN, SYNJ1, DYNC2I2, NEBL, NENF, NEK10, COX4I1, P4HA1, TNIP1, NSMF, TROAP, LPCAT4, TMF1, HERC3, LCMT1, ITPRIPL1, AOX1, ATXN7L3B, POLR2G, SUGCT, PABIR2, ZNF585A, RAB3B, OPRL1, INCENP, C2CD2, CDA, TBC1D8, NFKBIA, TXNIP, GPR180, KCND3, IL17RE, CYB5R1, RPS25, IFT52, SGTB, NUDT19, NETO2, EIF4EBP1, LIG1, SBSN, TNFRSF11B, CYP7B1, SDC1, EEF1D, ALCAM, NKTR, COLGALT2, ADRA2A, ACOT11, ASS1, TCF19, MRPL11, HLF, DDI2, LEPR, PABPC4, NPR3, FRMD4B, TRMT11, SLC25A10, ATP1B3, PIMREG, NDUFC1, CCDC136, CHTF18, APOL3, GGACT, BOD1, PCTP, ARHGAP21, PCNX4, SLF2, MRPL37, RPL22, PHPT1, CLIC2, ELFN2, PARL, RPL3, MEIS2, PIAS3, KIF24, MXD3, FAM20B, NIT2, TMEM130, CAVIN2, PRAG1, CCL7, FOXN3, RPS13, RPS6, MAMDC4, CTNNBL1, PHIP, ERCC6L, FAM222A, NARF, GCLM, LSM12, RPLP1, SCML1, RELCH, DIP2A, HSPH1, MALL, ITGB2, ECHS1, ETNK1, SOX9, RBMS1, FLVCR1, PHTF1, UTS2B, GBGT1, UBN2, TMEM45A, SPDL1, NCEH1, STRN, TMEM171, PCNT, FBXL6, SMPD3, HAND2, MMP3, IFI16, RPL28, FRRS1, RPS18, ZNF740, ODF2L, CHD9, RPS4X, SSR4, AMPD2, TRMU, SLC26A6, PRMT9, COP1, DGKE, EIF3E, RPL29, ETV7, CEP152, G6PC3, PKMYT1, RPS27A, HDHD5, LYG1, FGF7, PCSK2, MAP2K3, MCM5, TUBG2, FYB1, CD36, ASAP1, ZC3H6, SLC39A8, SUCO, ECT2, RNF126, ZWINT, FAH, GLIPR2, MAN1A2, SRPRB, JAK2, ARHGAP17, OBSL1, PASK, MANBAL, ADAMTS14, KPNA5, PGP, KCNB1, SKA3, GEN1, ADCY4, PRPF38B, CEP83, SWT1, SELENOI, NDRG1, RPL18, KIF23, SH3BGRL2, C18orf54, NDP, TACC3, KIF18B, PIF1, C22orf39, DPY19L1, MKI67, RPS24, PNRC1, FAM162A, DBF4B, HERPUD2, ICMT, BLTP2, INTS2, IFT43, GIT2, COX18, SP2, CCDC150, HLTF, SH3BP5L, SLC35A3, ATP6V1A, CDIN1, CAMK2N1, CDC14A, PITPNM1, TECR, NDUFB11, CENPI, RPL11, EGLN3, ANO8, PPFIBP1, RPLP2, POC1A, ARNT2, MAPK12, CENPE, RPL21, BCL2, CCDC34, NAGS, NOP53, MTSS1, SUSD6, CPLANE1, SLC25A30, LCOR, CBLB, SGCG, SGK3, THG1L, RPS23, RPL6, ETV1, ZNF219, EIF2S3, CLEC2D, RPL18A, RAB20, NACA, TSPAN4, RPL12, RPS17, BLTP1, GK5, CC2D2A, PCNX3, SSH3, MOSPD1, TBK1, ATP11C, C11orf58, GPR173, KIAA1549L, RPL10A, ARHGEF12, ITPR2, GPR85, MTRF1, SEC61G, RPL27A, MMS22L, STING1, SCYL3, POMT1, MYSM1, BEND5, TM4SF1, PYM1, POLQ, ZC3H8, CYP51A1, TMEM59L, MED23, XRN1, KIF20A, KCNJ6, APCDD1L, EVI2B, DESI2, TARBP1, ACADVL, ZNF474, KATNA1, CCDC107, ZNF367, BRCA1, RELB, FRYL, RALGPS2, MMP13, RPL15, RPS20, DPP4, LACC1, CGGBP1, XRCC2, HECTD2, FAM219B, LAYN, MOB2, FUS, BCL3, XIAP, CEP295, ARID4B, MSRB2, ZMYM2, MNMIP1, SRSF10, TNRC6A, PRLR, ATR, GBE1, MAN2A1, GPC1, PABPC1, CEP55, RSL24D1, RPS16, CNKSR3, RPL30, GMNC, ZCCHC3, C5, AQP1, RBM4, TMTC3, URM1, LAMTOR1, FGF2, PIM1, ORC6, CCND3, COPZ1, DCAKD, CDCA3, RPS11, NT5C3B, HRH1, TCIRG1, LYRM4, PLAT, DAPK2, LDHD, SPG7, EME2, PSME2, C1orf198, POLR2I, MYO1D, EAPP, USP48, PIKFYVE, GLCE, TMEM222, GPAA1, NBN, CAMSAP2, HACD3, PURA, UBE2E1, COL10A1, ERI3, JAKMIP3, UGGT1, INAVA, TMEM123, PGAP3, RPL23, ZMPSTE24, PBRM1, AIG1, SUGP2, CCND2, DNAJC10, CNOT2, GABBR2, TMEM132A, KNTC1, RACGAP1, TPD52L2, TRPM7, RPL5, POLE, PYGL, FANCM, CFAP119, COL8A1, LY6E, SLC38A6, KNL1, ACVR2A, WDR6, RPS5, ZDHHC4, TOMM7, SLC12A6, ABCA7, TMEM258, MSC, TTBK2, ELK3, TELO2, B4GALNT1, EIF3H, TYMS, ZNF212, TMPRSS5, SOCS4, PAQR5, CDKN2A, MT-ND6, RGS10, TMOD2, ANKRD26, EFR3A, CHST7, OMD, SFSWAP, PHKG2, SLF1, FCHO2, CLOCK, PIGK, FOSL2, CDK4, RSKR, WASL, MAP3K2, RPL10, MBP, BMPR2, UBE2D3, DLX5, COX6B1, ANK2, KLHL17, TMEM219, HMGN5, IST1, EDEM3, DDIT4, PIM2, ZNF24, DONSON, DNAL4, BTBD3, RASA1, ZNF480, RPS6KA3, CRLF3, DPY19L4, HMG20A, CCNB1IP1, NFAT5, USP54, MAPK13, ZBTB41, RPL35A, DARS1, HSPB6, PRC1, TMC7, PF4V1, PID1, IL17RD, SYBU, UXS1, PAXBP1, CHAC2, SLC35D1, EXOSC7, CHCHD10, DEPTOR, ASPM, UBE2R2, SLC71A2, NT5DC3, UHRF1, NAA40, ZNF395, SNRNP48, DMXL2, MEOX1, RSRC2, MOSPD3, WTAP, PAGR1, CCNT2, ATG16L2, ESPL1, PHF13, HROB, TLR3, PRR11, NFIL3, AURKA, EXOSC1, PSMB4, CNEP1R1, PTPN22, TMEM119, EEF1B2, HECTD3, LTN1, MRPL45, SLC4A11, VAPB, CHTF8, ASB7, PLK1, PDXK, DNAJB14, ABCA4, TK1, INF2, CEBPB, CENPK, DEPDC1, BEND7, FANCA, ARC, CD14, CYB561A3, FAT3, DST, ARMCX4, SPINT1, MTDH, ALKBH5, MACIR, SLC22A17, ABCA13, ZNF385D, TRERF1, IGFBP1, STK25, ST3GAL5, CA12, PRDM10, CMTM1, STAC3, CCN3, RPS8, ZGRF1, CREB3L2, A2M, GPD2, RUNX1T1, GRHPR, TNRC6B, ANKRD28, SLC2A5, PDE1A, RPS6KA1, LRRC42, CUL4B, BLTP3B, DNAJC3, PIH1D1, RTN4RL1, ITGA10, SANBR, CIP2A, CXCL6, INO80D, SIAH2, BABAM2, TIMM10B, FOXM1, EI24, LAMB3, ANLN, ANO7, BACH1, ST6GALNAC3, NIN, E2F1, SLC38A2, SPAG5, SCLY, CENPO, PHB2, WDR62, ENPEP, PAAF1, DENND2D, ATP5PD, HERC4, RORB, SF3B6, GPR162, BRI3BP, GYS1, ISYNA1, ATP5MC2, PTCH2, PRDM15, UBA6, UBALD2, ANKFN1, C17orf58, SAA1, FBXL4, S1PR3, TNPO1, TMEM254, KIF7, RPS29, HDAC3, CNOT8, PITPNC1, RAD51AP1, LENG8, MEST, CLSPN, EIF3L, CDT1, PTAR1, RPL37A, SLCO2A1, TCIM, ARF5, PGM1, DNMT1, BAZ1A, XRCC3, SHROOM1, CPA4, IKZF2, ABCA1, RASL11B, SLC4A7, KLF17, TMEM175, NME3, PPIP5K2, EVC2, VIT, NCKAP5, PIGH, CCBE1, WDFY3, ZSCAN16, RBFOX2, FBXO25, ACAP3, POMGNT2, BCO2, STYXL2, CCNF, CILP, NBDY, FBXO44, WDR48, CCDC88A, LAMC1, EIF3K, ZMAT5, EDF1, KIF14, RPS15, TCAF2, ATF4, KLF4, SNRPA1, RPL13, SMIM19, ACSS1, FANCD2, IFNGR2, CBX5, BRD8, TSKU, EVI2A, FAM167B, PLEKHG5, RPS19, RPL39, RPS12, TMEM9, TMEM109, GID8, LGR4, BMP6, SPATS2, CHORDC1, ADAMTS15, SYNJ2, FANCI, MEGF9, LAMC2, SMYD3, DGKH, CCL5, NAXE, ST8SIA1, CMTM6, IMMP2L, COMMD6, TMEM201, NECTIN3, RPL4, APLP1, WDR55, NAV2, ZNF618, CACNB3, SLC36A4, EEF1A1, RPLP0, WNT9A, IQGAP3, TACR1, OTOGL, NHERF1, MBOAT1, RECQL4, RNF26, SEPTIN9, NDUFB4, PIK3CB, KCNS2, TMEM179B, ERGIC3, ZYG11B, ARSK, PCDH18, TPR, MYO6, TSPAN1, TONSL, IRS2, IL32, MED10, TMED5, WDR83OS, GALNT5, TPMT, IGBP1, DPT, ZCCHC7, IDS, FAM120C, PLXNA3, DAD1, GTSE1, MFSD2B, FMN1, CBX6, NSMCE1, GAPDH, UBA52, SLC38A12, CEP97, PPP1R3G, BTF3, SLC31A2, BCAT2, PDZRN3, NPTX2, TYK2, MASTL, RPL13A, MAN2C1, CHRNA9, LRRC2, GMNN, FAU, INHBB, PDP1, CXCL1, ACBD6, RRM2, GPI, RACK1, DDX49, DCP1A, CCL20, BAHCC1, SYT7, PDP2, COL11A2, STX8, GNB3, MMP1, IL16, COPS8, RASSF8, KREMEN1, ACAA1, MYBL1, CUL9, SF3B1, LNPEP, DUSP23, RPL37, P4HA2, PCSK6, APLNR, HS3ST2, UBE2I, LAMB2, FZD5, ANKRD37, RPS27, PRORP, SERPINA5, SOD2, PITRM1, RRAGA, GINS4, ITPK1, KIT, RPL19, PTTG1IP, PDK1, KIF20B, FCRLA, ALDOC, KIAA1958, PRKAR2B, TEDC1, ARMCX5, EIF3F, CENPF, ARHGAP6, RPL8, MELK, RFX8, ZNF90, INTS6, RPL24, TAF9B, DENND1B, UFC1, RPS28, MXD1, ITGA6, TAF12, FZD6, H3-3B, ABTB3, ALDOA, LMF2, TAOK1, DGUOK, RPL7A, VTN, RPL23A, GPX3, PTER, RPL32, RAD23B, KLHDC3, CITED2, RPL14, MAP3K4, RPL34, WDR90, MOSPD2
Column: DataSheet3.xlsx-Supplement_3E-symbol
Caption: Click here for additional data file

Genes (19): APCDD1L, CAVIN1, MMP3, JAK2, RUNX2, ESD, S100A11, PPIA, PDK1, OMD, ANXA4, EFEMP2, NANS, SOX9, APMAP, POSTN, FNDC3B, SOD2, COL15A1
Column: fmolb-09-1032026.nxml--Gene
Caption: identified in the data set and their function in osteogenic differentiation are listed in **Table 1**  Genes, proteins, and phosphoproteins associated with osteogenesisCLIPSOD2OMDJAK2CSFISOX9APCDD1LNCEH1 & LRP8MMP3PDK1ALPRUNX2COL15A1ProteinPOSTNS100A11ANXA4FBLN1 (also gene)EFEMP2NANSANXA1,5,6,11PPIAESDPML (also phos. protein)APMAPFNDC3BPhos. proteinPTRFCHAMP2B

Paper: PMC9714459 (part 4 of 4)
